Paper: PMC5836088
Gene lists read by software from the paper's tables and supplementary files (Rummagene). Names were converted to human gene symbols, whatever the organism studied; row order is not kept.

Column: cancers-10-00056.nxml--Marker
Caption: to their different origin: the most representative markers with their functions are reported in **Table 1**  Cancer stem cell markersCD44E-cadherinCD166EpCAMABCB5ABCG2ALDHCD133CD13CD90CD105
Genes (7): CD44 THY1 ABCG2 ALCAM ANPEP PROM1 ABCB5
